Paper: PMC11258076
Source: Rummagene, which extracts columns of genes from supplementary tables. Genes are given as human symbols even where the study used another organism, and not in the table's order.

Column: 403_2024_3182_MOESM1_ESM.docx-3-Gene
Genes (130): ACSM2A ADGB AKR1B10 ALX1 AMER2 APBA2 ARNT2 ARSI ASB11 ASPNAT BCAN BEST1 BIRC7 BMPR1B C10orf90 C1QL1 C1QL2 C1QL4 C9orf50 CCDC110 CCDC18 CCDC184 CDH3 CEND1 CEP290 CERS1 CFAP58 CHST9 CIRSR CLDN22 CMTM5 COL24A1 CRABP1 CRYM CTNNA2 CTXND1 CYSLTR2 DCAF4L1 DIPK1C DNAI3 DNAJC2 DPP6 DRP2 EIF5B EPHA5 FCRLA FRZB GALNTL6 GAPDHS GMPR GPM6B GPR143 GRIK1 GSG1L H1-4 HMGN5 IGF2 IGSF11 INSM2 ITGA2B IZUMO1 KCNA2 KCNAB2 KCNH6 KCNH8 KCNJ13 KCNN2 KIAA1549L KIAA1755 KTN1 LRRCC1 LRRTM1 LTK LZTS1 MDGA2 MMP17 MNS1 MPP4 MPZ MS4A14 MSC NEFH NEFM NEXN NLGN1 NME8 NRXN3 NSRP1 NUDT10 OR7A5 OR7C1 PCDH11X PCSK2 PKHD1 PKNOX2 PLP1 PLPPR4 PLXNC1 PNN POSTN PPEF1 PPIG RBM14-RBM4 ROPN1B S100A1 SCRG1 SEPTIN3 SFTPC SLC1A4 SLC35F1 SLC6A15 SLC6A17 SLITRK2 SMIM1 SOX1 SRRM5 ST8SIA6 SYT6 TMEM151A TPBGL TRIM67 TRIM74 TUBB4A UGT3A2 UNC5C UPF3B VEPH1 VIP ZMAT1 ZNF280B
